Paper: PMC8955326
Source: Rummagene, which extracts columns of genes from supplementary tables. Genes are given as human symbols even where the study used another organism, and not in the table's order.

Column: viruses-14-00613.nxml--aaRS
Caption: interaction with intracellular factors; (iii) intranuclear function; (iv) virus entry, and (v) extracellular secretion (**Table 1**)  Roles of aaRSs and AIMPs in RNA viral infectionRegulate innate immune responsesEPRS, ArgRSEPRSThrRSAIMP1TrpRSFacilitate viral infectionLysRSGlyRS
Genes (5): AIMP1, EPRS1, GARS1, TARS1, WARS2
